Paper: PMC12786343
Source: Rummagene, which extracts columns of genes from supplementary tables. Genes are given as human symbols even where the study used another organism, and not in the table's order.

Column: JSP2-9-e70152.nxml-TABLE_1-Gene_name
Genes (9): HPRT1, MMP3, TIMP2, ACAN, IKBKB, TIMP3, ADAMTS5, B2M, MT-CO2

Column: JSP2-9-e70152.nxml-TABLE_2-Gene_name
Genes (8): IKBKB, ACAN, COL1A1, TIMP3, TIMP2, COL2A1, HPRT1, MMP3
